Paper: PMC6599078
Source: Rummagene, which extracts columns of genes from supplementary tables. Genes are given as human symbols even where the study used another organism, and not in the table's order.

Column: 41467_2019_10739_MOESM3_ESM.xlsx-Figure_1-Figure_1a
Caption: Source Data
Genes (33): CD151, CD37, CD53, CD63, CD81, CD82, CD9, PRPH2, ROM1, TSPAN1, TSPAN10, TSPAN11, TSPAN12, TSPAN13, TSPAN14, TSPAN15, TSPAN16, TSPAN17, TSPAN18, TSPAN19, TSPAN2, TSPAN3, TSPAN31, TSPAN32, TSPAN33, TSPAN4, TSPAN5, TSPAN6, TSPAN7, TSPAN8, TSPAN9, UPK1A, UPK1B

Column: 41467_2019_10739_MOESM3_ESM.xlsx-Figure_S1-Figure_S1a
Caption: Source Data
Genes (15): BCL2, BCL2L1, BMI1, CDH3, CLDN4, ITGA6, KRT5, LGR5, MME, MYCN, NOTCH4, PARP2, PGR, PTEN, TP63

Column: 41467_2019_10739_MOESM3_ESM.xlsx-Figure_3-Figure_3a
Caption: Source Data
Genes (12): AXIN2, DHH, GLI1, HES1, HES2, HEY1, HHAT, HHIP, IHH, PTCH1, SHH, TSPAN8
